Paper: PMC3628411
Gene lists read by software from the paper's tables and supplementary files (Rummagene). Names were converted to human gene symbols, whatever the organism studied; row order is not kept.

Column: v1.xml-Table_1-Target_gene; v1.xml-Table_2-Target_gene; v1.xml-Table_3-Target_gene; v1.xml-Table_4-Target_gene
Genes (7): BMP6, KLK4, KLK2, KLK15, MSMB, KLK3, PSCA
